Paper: PMC3556520
Gene lists read by software from the paper's tables and supplementary files (Rummagene). Names were converted to human gene symbols, whatever the organism studied; row order is not kept.

Column: mmi0086-1508-SD1.pdf-5-Unnamed_0
Caption: His-tag. All proteins were produced in soluble form as confirmed by SDS-PAGE analysis (see **Fig. S1**)
Genes (8): ZNF398, SRFBP1, ST13, TP53, TUFM, GTF2H4, ARHGEF7, CASP1
